Source: Rummagene, which extracts columns of genes from supplementary tables. Genes are given as human symbols even where the study used another organism, and not in the table's order.

Genes (6): C2 C3 C4A C6 C7 C9
Column: PBI-17-789-s002.xlsx-Supplementary_Table_3-Unnamed_8
Caption: total of 1989 RGA candidates were identified in the B. oleracea pangenome (Figure 1, **Table S1**)  Table S1 List of R‐genes and their classes. Table S2 P‐values and Z‐scores as reported by regioneR between R‐gene candidates, PAV genes and TEs. Table S3 Markers linked with QTLs in the literature, their forward and reverse sequence and citation, and their position in the B. oleracea v2.1 TO1000DH assembly (Parkin et al., 2014)  Click here for additional data file

Paper: PMC6419861
